Paper: PMC5682233
Gene lists read by software from the paper's tables and supplementary files (Rummagene). Names were converted to human gene symbols, whatever the organism studied; row order is not kept.

Column: v1.xml-TABLE_I-Gene
Genes (17): AHI1, B9D1, CC2D2A, CELSR2, CEP290, CPLANE1, CSPP1, INPP5E, KIAA0586, KIAA0753, MKS1, OFD1, RPGRIP1L, TMEM216, TMEM231, TMEM237, TMEM67
